Paper: PMC5522276
Source: Rummagene, which extracts columns of genes from supplementary tables. Genes are given as human symbols even where the study used another organism, and not in the table's order.

Column: oncotarget-08-40896-s005.xlsx-GP-Matrix-Pathway
Caption: of the two cases identified their physical protein interactions using IID [32] (Figure 2; **Supplementary Table 5**)
Genes (173): COL5A2, PRTN3, BICRA, AK2, DARS2, SRPX, COL16A1, MYO1B, DNMT3B, FKRP, PTPRD, CTSW, PKP4, DOCK9, NKX2-5, BCS1L, ITGB3, MYH11, MYH2, PLXNB2, MYH3, BCLAF1, PRKN, SKIL, ULK2, KLC3, XRCC1, EMID1, CAV3, ARL1, VWA2, ERN2, ACAD9, STK16, MYO1F, ABCC5, GOLGA4, TLR10, KDM4C, MTA2, GEMIN5, OAT, HADH, EDF1, LIMK2, CACNA1B, MSR1, DYSF, LHX3, LOXL2, MUSK, KRT83, DCC, FMO2, RBMX, NCF4, RDH13, TRIP11, PTPN21, FCHSD1, ADAT3, NDUFA9, ATP2B4, SYTL2, ITGA1, SCN1A, TRIM66, GAD1, ACAD8, GRK7, GNAT2, NEK1, CPZ, FLNB, NECAP2, C5, EPHA2, RIF1, NID1, TCF3, SIGLEC1, ARL14, MYH13, TBX3, FBXL6, MTMR12, SNX17, PCDHA4, MSH2, GNAS, SLC6A20, IL11, OPLAH, ALDH1A2, PCK1, ALDH3A1, TAS2R8, COL4A3, DDIT3, AMHR2, LCN1, LIPG, CDK15, IQSEC1, VAV3, MYOM1, CHD8, NBN, POLR1A, RFC1, MCAM, SEC16A, CDC27, HABP2, TLK2, UTP20, ABCC2, RAD54L, HOXB6, SFI1, MIA3, HSPA4, GPRIN2, COL24A1, RIN1, PTPRK, N4BP3, RBM28, F8, KRT8, PER1, CITED4, AGA, DPEP1, MYLK, MYH1, PGAP3, TTC3, ZNF197, TRIM24, TNS1, TYR, EPHA8, KCNJ12, IARS2, MMP11, TTK, PFKFB1, ASL, NAT10, DCTN4, CNKSR1, CTSB, EIF3F, CACNA1D, FOXH1, CRYAA, PKM, USP49, HDAC9, SS18, PITPNM2, SYNJ1, CELSR2, FAH, PUM3, VAV2, HBQ1, TNXB, MAP2K3, PCDHB5, ABCB10, RFNG

Column: oncotarget-08-40896-s005.xlsx-PAP-Gene_Symbol
Caption: of the two cases identified their physical protein interactions using IID [32] (Figure 2; **Supplementary Table 5**)
Genes (210): SS18, RFNG, OR4C3, N4BP3, ZFHX4, OR2B11, FAH, OR6C6, AK2, PKM, TLR10, FOXH1, DPEP1, TCF3, PRKN, RDH13, AGA, OR4L1, COL5A2, PGAP3, CDHR1, PUM3, PITPNM2, COL4A3, SLC47A2, MIA3, GNAS, RNF175, TMEM106C, ENKD1, IGSF3, RIF1, CTSW, POLR1A, TBX3, AMHR2, DHRS2, CACNA1B, OAT, DYSF, NKX2-5, MYLK, USP20, IQSEC1, OR9G1, GPR17, MUSK, ITGA1, EPHA2, CDK15, HDAC9, PKP4, FBXL6, MYO1B, LOXL2, SFI1, FMO2, GRK7, LIPG, OR1J1, CTSB, CNKSR1, MTMR12, MRPL38, PCDHB5, CDC27, MYH13, DDIT3, VAV2, DCTN4, TRIP11, CHD8, LCN1, ATP2B4, DOCK9, DCC, UTP20, DARS2, ITGB3, ABCC2, NCF4, MYH3, EIF3F, PROKR2, ULK2, LGALS2, TTC3, COL16A1, CDSN, OPLAH, MSH2, BICRA, ACAD9, GAD1, FLNB, TRIM24, FCHSD1, RBM28, MYOM1, RBMX, EMID1, KCNJ12, SYTL2, RGMA, HADH, TTK, COL24A1, MCAM, EPHA8, LHX3, C5, MUS81, TNXB, NECAP2, GOLGA4, GPRIN2, PCDHA4, PTPRK, SLC26A11, NDUFA9, TAS2R8, SIGLEC1, KDM4C, F8, XRCC1, TNS1, FKRP, KRT8, PER1, CLN3, HOXA7, CACNA1D, IARS2, ERN2, ARL1, ALDH1A2, GEMIN5, USP49, DNALI1, CELSR2, MYH2, SLC6A20, BCLAF1, BCS1L, PTPN21, ALDH3A1, PFKFB1, SLC17A3, MYH1, SKIL, VWA2, ASL, CITED4, SRPX, TLK2, LIMK2, SNX17, ABCC5, NEK1, MVD, STK16, CAV3, RFC1, NAT10, NID1, KLC3, TRIM66, HBQ1, PDCD2, HSD3B1, MAP2K3, C1QTNF8, MYH11, SCN1A, ZNF197, HOXB6, ACAD8, SEC16A, ADAT3, MSR1, GNAT2, MYO1F, TYR, IL11, OR6C3, MMP11, EDF1, CPZ, HSPA4, ARL14, HABP2, SYNJ1, NBN, PCK1, CRYAA, KRT83, GABRG3, ABCB10, PLXNB2, PTPRD, ZBTB24, RAD54L, DNMT3B, VAV3, ZNF471, PRTN3, RIN1, MTA2, TGM6, TGM7

Column: oncotarget-08-40896-s004.xlsx-Index_Pte_1-Gene
Caption: were prioritized. Variants ranked per pathogenicity prediction, using dbNSFP, are described in details in **Supplementary Table 4**
Genes (407): CDK15, SLC35C1, GNAS, MTCL1, SVOPL, PDCD2, ADAMTSL1, TTC3, AK2, SLC7A5, AMHR2, CATSPERD, NIPSNAP2, ZNF680, CLN3, SVIL, DNAJB7, CLSTN3, MIA2, DONSON, LRRC37A2, KRT2, CRYAA, FOXD4L5, TBX3, VAV2, DCTN1, MAML2, ZNF92, LRRIQ4, CUL1, KCNK9, COL5A3, POLR3A, HLA-DMA, CYP8B1, F2RL3, CTSB, SLC26A11, BMP15, BICC1, CFAP91, PCK1, RAB33A, LMOD3, OR4X1, CCDC127, EDF1, GOLGA8O, PTPRD, CAPS2, MICU2, AIFM2, GPR17, TMEM255B, MAP2K3, EFHC2, CANT1, PSPH, BCHE, MAN2C1, AVPR2, NECAP2, ATP2B4, ARHGEF40, CRY2, ZNF471, MFSD2B, CNKSR1, RFC1, HKDC1, DPEP1, OR1S1, RPP38, F8, GREB1, SYTL2, ZNF749, C16orf96, ITGAE, RNF150, GCC1, LPIN2, SCIN, MTMR12, TEPSIN, CRYGA, OVCH1, MBOAT1, SPRR2F, ALDH1L2, TWF1, MGAT4A, ANGPTL1, BBS9, NBPF14, FREM1, SETD3, PCDHGA11, ZNF628, CITED4, ARPC1B, LENG8, KMT2B, JPH3, HOXA7, GARIN1B, CSN3, HNF1B, TAS2R31, TSHZ1, EIF3F, ITIH5, GOLGA4, ZNF649, SDAD1, N4BP3, PYHIN1, RFTN2, ROMO1, FANK1, COMT, LRIG1, VAV3, COL4A3, SKIL, RIMBP2, ZNF740, MED13L, ALDH1A2, MAN1B1, USP17L13, ZNF493, OR4C15, GAD1, HLA-DQB2, WBP11, ZFP69, TEX15, MUC12, MUSK, COL5A2, PDE8B, KIR3DL3, PCSK5, NWD1, ABCC3, OR5F1, EMILIN3, DYM, FOXD4L3, NBPF11, PTPN21, GPR135, PCNX2, KRT5, RIN1, LIMK2, SASS6, SRCAP, CACNA1D, SI, ABCB10, ELMOD2, GAS2L1, PROKR2, CCDC70, CCND2, SEMA4F, TNRC18, RAD54L, PODNL1, RFNG, KDM4C, ADAMTS17, CHD8, ABCA12, TMEM106C, OR6C3, ABCC5, USP20, RIF1, KRTAP10-3, PSIP1, SYNJ1, OR6T1, OR6C6, PIDD1, MYO1F, KCNK6, OR4C3, CCDC81, RAB37, EPHA2, STMP1, COPS9, ALKBH1, PCDHB5, MYO9B, SRPX, USP17L17, CPZ, SLC22A16, SRGAP1, FAR2, ADCY6, STXBP5, CELSR2, NLRC3, CRB1, TRIM24, ERICH6, KLHL14, CDSN, MYH3, IL17RD, DNAJB12, RSPRY1, ADAT1, GPRIN2, SYF2, TNS1, FGD2, BRME1, KLHL26, RBMXL3, TTI2, DYSF, RNF212, TMEM41B, GALNT2, KIAA1671, PHF3, KIF19, ZFAT, KRT35, SP4, ZNF185, GOLGA6L4, FMO2, BIRC6, OSCAR, SS18, CHST15, ERICH6B, DEPDC5, GUCY2D, KATNA1, PCDH1, NPLOC4, SHANK2, POLE, ANKRD26, KRT25, DYTN, PKP4, KRT83, CDH5, RDH13, ADAMTS14, SUPT16H, ATP12A, UNC79, PIGT, DOCK6, GNAT2, ZNF721, FAP, MYORG, ZNF442, HBQ1, ZNF585A, ATAD3C, SNTG2, BSPRY, OR1M1, FAXDC2, LGALS2, PCYOX1L, CNPY2, TMEM201, CIZ1, DHRS2, PUM1, STAMBP, PDE3B, TMPRSS9, ZNF354C, LRRC37A, COL24A1, SH3RF3, TMEM202, GEMIN5, USP6, CAPN12, C5, CCSAP, ZNF121, ITGA1, LTB, PTPRK, COL16A1, ULK2, NUTM2G, DDX25, KDF1, TRIM35, NUTM2F, RNF183, OR2T5, ZNF429, DISP3, PCDH9, GJA10, ARSD, PRTN3, ACAD8, PDGFRL, ANO8, CDC27, TNXB, NOMO1, TIMMDC1, ANKRD36, MYH11, INTS4, FRMPD1, CSMD2, NASP, MMP11, TNC, A2ML1, HSPA12B, MTUS2, ALDH3A1, PEX16, FOXD4L4, ZFHX4, TAS1R2, BCLAF1, PCOLCE2, C1QTNF8, CACNA1B, MUC20, AOPEP, MRPL38, MAP3K6, LRRC37A3, HADH, SPEF2, LOXL2, USP49, TNS3, NID1, SFI1, MSC, TAS2R8, TUFT1, SHISAL2B, OSBPL5, RBMX, AFG2B, ZNF717, USP17L19, KCNK16, PALM3, SERPINA11, SYCP2, DDX6, TAB1, NIBAN3, SUMF1, VCF2, INSC, NPAS1, OAT, POTEJ, SMIM24, ESYT1, MRPS21, LCOR, NCF4, FBXL6, TMPRSS13, AVIL, USP17L15, TNS2, MTA2, ASTN2, ELAPOR2, AP5Z1, GOLGA8B, ARL11, CILP, LRRC56, IFI44, ANKRD39, GPC5, KLHDC4, ZNF526, MOGAT3, TMEM63C, NADSYN1, ITIH6, UBAP1L, DOCK9, ODF1

Column: oncotarget-08-40896-s004.xlsx-Index_Pte_2-Gene
Caption: were prioritized. Variants ranked per pathogenicity prediction, using dbNSFP, are described in details in **Supplementary Table 4**
Genes (377): TULP2, MUC12, MAMDC2, TGM7, TAF1A, WIPF2, DOP1B, RAPSN, OR2B11, NKX2-5, BAG4, NXPE1, NAT14, ZNF721, ZNF493, PLEKHN1, ATPAF2, CENPT, FCHSD1, ZNF780A, SLC6A20, LPAR2, SERPINA9, ABCB6, STK16, ABR, CIC, TRIM24, PSME3IP1, FAR2, FGD6, CTXN2, ISM1, TMCC3, TYR, ANGPTL6, HSPA4, DLL1, SIGLEC1, PKM, MINDY1, KLC1, TMF1, KRT82, C9orf43, MVD, KRT81, ARL14, PLXNA4, ZNF81, MCAM, PIK3R4, PIF1, MUC6, VCF2, KLC3, DOCK5, JAK3, DOCK6, MUS81, PITPNM2, ABHD14A, PLA2G2F, MYOM1, CSKMT, FZR1, RTN4RL2, TOPAZ1, ZNF229, NRXN1, HLCS, KLHL33, CHTF18, HLA-DRB1, YIF1A, OR51E1, TLL2, TBC1D5, CLCN2, GRAMD2A, COP1, DMRTA1, DEFB119, KLHDC7A, MAPKAPK2, SVIL, ATP2A3, NELL1, TENM4, SPATS2L, ERN2, FAH, PRPSAP2, UTP20, PLCH1, KRT8, PLXNB2, TSC22D1, MYO1B, GABRG3, SANBR, USP17L13, TAPBP, KCNJ14, DVL3, OR4C3, DEFB129, BRD8, ABHD15, RBP1, RBM28, ENTPD2, NCDN, IGFN1, OR1I1, DEUP1, BCLAF1, ABCC2, ZNF717, LATS2, MC2R, NFATC4, KATNAL2, PCDHA4, POTED, PATL1, RP2, TTLL4, LRRK1, SLC35E2B, CD101, RBMXL3, YJU2B, FHIP1B, BMP2K, PMS1, GRID2IP, RTKN2, TTK, COL5A1, TRIM66, TLK2, CTBS, FFAR4, MYH13, TFDP2, SLC1A7, APLP1, BOK, NOX1, NDUFA9, RGMA, TYK2, PRSS55, ZIM2, ZNF425, DDIT3, ADGRL1, PRKRA, PFKFB1, OR4L1, IL11, CLDN19, TLR10, PUM3, MYH2, TRIP11, EPHA8, CADM3, LAMC2, TRIM62, PHLPP2, OR4N4, KCTD5, SOX30, TEKT1, DLG1, REPS2, FBXL6, VPS18, ANKHD1-EIF4EBP3, MYLK, EFCAB5, VWA5B1, LRRC56, CFAP53, MYL5, SNX17, KCNK16, C1orf210, PRKN, TLR6, DNMBP, CD96, NWD1, FKRP, FOXH1, CCDC191, HEATR5A, MYH8, FAN1, EARS2, NBN, IMMT, RAPH1, DCTN4, GALNT11, SRPX, NAT10, PRSS1, FOXD4L5, ZNF212, OSBPL5, XRCC1, ZBTB24, ALDH16A1, LLGL1, VIL1, SP140, RNF175, SEC16A, ARID5B, CACNG5, CERCAM, LRRC74B, RIF1, TTC12, EMID1, TEX26, USP42, AGA, CCDC74A, FAM47B, DARS2, TGM6, PPM1B, MYH7, DCC, MINDY4, S1PR3, RUBCN, CFAP65, PDPR, PLEKHH3, NUP133, SSTR3, XRN1, ESM1, CDHR1, MAP2, ASL, CBLC, DDX51, FHOD3, PRSS36, IQSEC1, CACNA1B, ENOX1, STRIP2, BCAR3, FMN2, FGF11, PGS1, DNALI1, LIPG, PDE4B, CYP20A1, RHBDF2, VWA2, ARL1, CYP4F12, NEK1, RASGRF1, HOXD9, OR2M4, OR8K5, C19orf47, CTNS, LHX3, MSLN, ME2, CDC27, ZNF862, ALOX12B, OCLN, SCAF8, ULK2, CAV3, SCN1A, VWA5B2, BPIFB3, MIA3, CATSPER4, ORC2, ITGB3, ZNF596, POLR1A, COL16A1, MTHFS, STXBP5L, HDAC9, NCBP3, CARMIL2, SETD5, SLC47A2, ZNF593, ENKD1, DNMT3B, ARHGAP42, PANX3, SLC67A2, KIAA0319, RTN4, RFTN1, SAMD9L, SNTG1, ACAD9, MAP2K3, FOXD4L4, ABCB4, OR1J1, CAMK1G, SETBP1, DNAH6, OVCH1, ZNF398, ANKRD45, CAPN8, HS6ST1, MGAM, SLC22A13, PCDHGA10, ABCA10, TAS1R1, NFASC, PER1, PRPF18, HSD3B1, BICRA, SRPK1, HLA-DMA, TMPRSS13, CSMD2, SKIC3, MSL2, ASCC2, ZNF287, KIF23, GRK7, AKAP4, CDH3, POGZ, ZNF646, ZNF567, ADAT3, ZNF197, CD7, OPLAH, BICC1, PHAF1, TCF3, UQCC3, LCN1, COL4A5, RHBG, MSH2, FLYWCH2, GRIN3B, BCS1L, MYH1, IGSF3, GPRIN2, ZNF469, WDHD1, SPNS3, AUTS2, RUFY2
